Paper: PMC10154249
Gene lists read by software from the paper's tables and supplementary files (Rummagene). Names were converted to human gene symbols, whatever the organism studied; row order is not kept.

Column: 43587_2023_361_MOESM4_ESM.xlsx-Fig_1a-Unnamed_1
Genes (24): BABAM2 CCNB1 CCNB2 CD2AP CDCA8 CDK1 CENPA CEP43 GINS2 HASPIN IPO5 KIF11 LRP5 PLCB1 PLK1 PPP3CA PSME3 RGCC RGPD6 RPS27L SACK1D SGO1 SMC1A TNFRSF6B

Column: 43587_2023_361_MOESM4_ESM.xlsx-Fig_1a-Unnamed_4
Genes (22): AURKB BUB1 BUB1B CCNA2 CCNF CDCA2 CDKN1A CEP55 E2F7 EGFR KIF18B KIF20B KIF23 KIF2A MAD2L1 NOLC1 PKIA PSMD11 RASA1 SPRY1 STAG2 TNPO1

Column: 43587_2023_361_MOESM4_ESM.xlsx-Fig_1a-Unnamed_7
Genes (22): ASPM CCNE2 CDC25A CDCA5 CDH1 CENPN CENPS-CORT ERCC6L GIGYF2 HMMR KIFC1 MASTL NAA50 NCAPD3 NDC80 NEK2 NSUN2 NUP153 POLA1 PRKCA RANBP6 SLFN11

Column: 43587_2023_361_MOESM4_ESM.xlsx-Fig_1a-Unnamed_10
Genes (22): BCAT1 CDK5RAP3 CDKN1C CEP152 E2F8 EPGN HSP90AA1 INCENP KIF2C KLHL21 KNTC1 MCM2 MZT1 NCAPG2 NCAPH NDC1 NDE1 PRIM1 SERPINB2 TIMP2 TTK XIAP

Column: 43587_2023_361_MOESM4_ESM.xlsx-Fig_1b-Unnamed_1
Genes (6): AURKB BUB1 BUB1B CCNA2 MAD2L1 PLK1

Column: 43587_2023_361_MOESM7_ESM.xlsx-Fig_4a-Unnamed_1
Genes (5): BUB1B FOXM1 HMGA1 KDM1A ZNF143
